Source: Rummagene, which extracts columns of genes from supplementary tables. Genes are given as human symbols even where the study used another organism, and not in the table's order.

Genes (5): FGF7, GAPDH, IL1B, IL6, VEGFA
Column: cm9-132-1257-s001.doc-0-Primer_name
Caption: Supplemental Digital Content

Paper: PMC6511434
